Paper: PMC9201216
Gene lists read by software from the paper's tables and supplementary files (Rummagene). Names were converted to human gene symbols, whatever the organism studied; row order is not kept.

Column: fgene-12-765985.nxml--Gene
Caption: in the layered network graph. Most have defined functional roles or implications for preeclampsia, **Table 3**  Unique genes from case dominated cluster (Cluster A). *Genes alphabetically orderedAPOA5ARF4CDC42FN1KIF1AKIF2AKIF5AKIF5BLAMB2PTK2QSOX1RAC1VCAM1
Genes (13): APOA5 ARF4 CDC42 FN1 KIF1A KIF2A KIF5A KIF5B LAMB2 PTK2 QSOX1 RAC1 VCAM1

Column: Table1.DOCX-0-Gene
Caption: Click here for additional data file
Genes (11): AURKA CBLB CDC20 CDC5L GORASP1 KIF2C NEDD4 PAK1 SMURF2 TRIM21 UBC
